Gene lists read by software from the paper's tables and supplementary files (Rummagene). Names were converted to human gene symbols, whatever the organism studied; row order is not kept.

Genes (10): ELF1, ELF4, ELK4, FOSL2, KLF5, KLF9, SP1, SP5, TEAD3, YY1
Column: 41467_2024_45669_MOESM1_ESM.pdf-57-Unnamed_32

Genes (6): ASCL2, DLX5, DLX6, NRIP1, TFAP2C, ZNF439
Column: 41467_2024_45669_MOESM2_ESM.pdf-5-Unnamed_0; 41467_2024_45669_MOESM12_ESM.xlsx-Fig_2c-Unnamed_1

Genes (386): ABCA7, ABCC10, ACADVL, ACAN, ADAM12, ADAM19, ADAMTS4, ADGRG6, AK5, AKAP9, ALDH3B1, ALG9, ALPL, AMIGO2, ANGPT2, ANGPTL4, ANKRD12, ANKRD24, ANTXR2, APOL6, ARHGAP31, ARHGEF16, ARL14EPL, ARSD, ARSG, ASCL2, ASPSCR1, ASS1, ATOH8, B4GALT4, BATF2, BAZ2B, BGN, BSCL2, C1QTNF6, C1orf115, CA2, CALHM2, CASP4, CCDC171, CCDC71L, CCDC78, CCDC80, CCK, CCR1, CD22, CD276, CD37, CD7, CDK7, CDRT4, CFAP210, CFAP44, CGB1, CGB2, CHRM5, CHST7, CILP2, CIMAP1B, CIRSR, CLEC7A, CLIC5, CLK1, CMKLR2, COG1, COL21A1, COL27A1, COL4A1, COL4A2, COPZ2, CORO6, CPED1, CPT1B, CPXM1, CRYAB, CSF2RB, CSGALNACT1, CSH1, CSH2, CSHL1, CTSA, CTSL, CTSO, CXCL14, CXCR4, CXCR6, CYP8B1, DEPDC7, DERL3, DGKI, DHRS2, DHRS3, DHX58, DLK2, DLX5, DLX6, DPP10, DSEL, EBI3, EFNA1, EFNA4, EGF, EIF4EBP3, EOGT, EPOR, EPSTI1, ERBB2, EVA1B, EXOC3L1, FADS3, FAM193B, FASTK, FAT2, FBLN5, FBN1, FGFRL1, FHOD3, FKBP7, FLT1, FLT4, FN1, FSTL3, GALK1, GBP1, GH1, GH2, GJB7, GLMP, GM2A, GNG13, GNG4, GOLGB1, GPATCH11, GPBAR1, GPC3, GPC4, GPR132, GPR146, GPX3, GRK4, GSDMD, H2BC5, H4C14, HAPLN3, HBZ, HINT1, HLA-G, HPN, HPSE, HS3ST1, HS3ST3B1, HTRA1, HTRA4, ID4, IER5, IFIT1, IFIT2, IFIT3, IFITM1, IGFBP2, IGIP, IGSF8, IL1RAP, IL20RA, INHA, IRF7, IRF9, ISG20, ISM2, ITGA1, ITGA5, ITGB8, ITLN1, ITM2B, ITPRIP, JAG2, KCNJ2, KCNK12, KCNK13, KDELR3, KIF12, KISS1, KLF13, LAIR2, LAMA4, LAMB2, LBHD1, LDLR, LDLRAD2, LGALS14, LGALS3BP, LHFPL6, LIFR, LMO2, LOXL1, LPCAT1, LRRC32, LVRN, LY6E, LY6K, MAG, MAMDC2, MAN1B1, MCAM, MEX3B, MFAP2, MFAP5, MFSD2A, MGAT5B, MILR1, MMP15, MMP2, MRLN, MSRB3, MST1, MT-ATP6, MT-ATP8, MT-CO1, MT-CO2, MT-CO3, MT-CYB, MT-ND1, MT-ND2, MT-ND3, MT-ND4, MT-ND4L, MT-ND5, MT-ND6, MT1E, MT1F, MT1G, MT1H, MT1X, MUCL1, MX1, MX2, MYL4, MYMX, MYO1A, N4BP3, NBAS, NBPF20, NCF1, NEXN, NGFR, NOTUM, NOXO1, NPAS1, NPIPB15, NPIPB2, NPR1, NRDE2, NT5E, NTN4, OAS1, OAS2, OASL, PAEP, PAPPA, PARP9, PCED1B, PCSK5, PDCD1LG2, PDE3B, PDE6H, PDIA2, PDIA5, PHETA2, PHKG1, PIGG, PIPOX, PLA2G7, PLB1, PLCD4, PLOD3, PLXDC2, POMC, PRG2, PRSS41, PRUNE2, PSG1, PSG11, PSG2, PSG4, PSG5, PSG6, PSG9, PSMB8, PSMB9, PTH1R, QSOX1, RAB3C, RABAC1, RENBP, REPS2, RHBDL1, RRBP1, RTN4R, SAA1, SCARB2, SCARF2, SCUBE1, SCYL1, SDK2, SEMA3B, SEMA4C, SEPTIN3, SERPINB6, SERPINE2, SERPINH1, SEZ6, SFTPD, SGSH, SHOX2, SKIC2, SLC12A8, SLC15A3, SLC16A4, SLC16A9, SLC25A15, SLC29A1, SLC5A11, SLC5A2, SLC6A11, SLC6A19, SLC6A2, SLC6A4, SLC8A3, SLCO4A1, SMARCA4, SNAI1, SOWAHD, SPDYE17, SPSB3, ST3GAL3, STAT5A, SULT1A1, SYNE3, TAC3, TACR3, TAP1, TAP2, TBC1D10A, TCIRG1, TFPI, TFPI2, TGFB2, THBS3, TIAM1, TICAM2, TLE5, TLE6, TLN1, TMC3, TMC4, TMED3, TMEM134, TMEM219, TMEM220, TNFRSF18, TNFRSF8, TOGARAM2, TRAPPC14, TSPAN8, TTC39C, TXNDC15, TYMP, UBR4, UXS1, VASP, VAX2, VCAN, VEPH1, VGLL3, VWF, WDR86, WIPF1, WNT7A, XAF1, YIF1A, YPEL2, ZC3H6, ZG16B, ZNF439, ZNF652, ZNF763
Column: 41467_2024_45669_MOESM5_ESM.xlsx-Sheet1-Unnamed_9

Genes (1451): AADAT, AAK1, AATF, ABCB8, ABHD12, ABHD14A, ABHD17C, ABHD18, ABHD3, ABHD5, ABITRAM, ABTB2, ACACA, ACBD6, ACER2, ACOT1, ACOT2, ACP3, ACSM3, ACVR1, ACVR2B, ACVRL1, ADAM15, ADAMTS1, ADAMTS20, ADAT3, ADCK2, ADD1, ADI1, ADM, ADRM1, AFF1, AFTPH, AGO2, AIF1L, AIMP1, AIMP2, AIP, AK3, AK4, AKAP19, AKAP8L, AKIRIN2, AKR1A1, AKT1S1, ALAS1, ALDH16A1, ALDH5A1, ALDH8A1, ALDOA, ALG2, ALG3, ALG5, ALKBH5, ALPP, ALYREF, AMD1, AMMECR1, ANGPT4, ANKRD9, ANO1, ANO10, ANXA1, ANXA5, AOPEP, AP5B1, APOBEC2, APOBR, APOC1, APPBP2, AQP11, AQP2, ARF4, ARHGAP12, ARHGAP18, ARHGAP24, ARHGAP42, ARHGEF37, ARID4B, ARL17A, ARL4A, ARL4C, ARL5A, ARL6IP5, ARRDC3, ATAD1, ATF1, ATF3, ATF4, ATF6, ATG101, ATG13, ATG2A, ATG2B, ATOSA, ATP13A3, ATP1A1, ATP1A4, ATP1B1, ATP1B3, ATP5PD, ATP6AP1, ATP6AP2, ATP6V0A4, ATP6V0B, ATP6V0C, ATP6V0E1, ATP6V1B1, ATRAID, ATXN2, ATXN2L, AVL9, AVPI1, AXIN2, AZIN1, B3GALT4, B3GAT3, BACC1, BACE2, BAG1, BANP, BARD1, BASP1, BAZ1A, BBC3, BCAP29, BCAP31, BCL2L1, BCL2L11, BCR, BET1, BHLHE40, BICRA, BKGD, BLNK, BLTP2, BNIP3L, BOLA1, BOLA2B, BPGM, BRAF, BRD2, BRICD5, BTD, BTG1, BTG3, BUD13, BUD23, BZW2, C10orf95, C11orf68, C12orf57, C18orf32, C1GALT1, C1QA, C1QTNF1, C1orf105, C1orf122, C1orf21, C21orf91, C2orf72, C6orf136, CAB39L, CACNA2D3, CALCB, CALR, CAMTA1, CANX, CAP2, CAPN6, CARF, CARHSP1, CASQ1, CBFA2T3, CBLB, CBX3, CCDC12, CCDC134, CCDC33, CCDC59, CCDC68, CCDC81, CCDC9, CCDC93, CCL5, CCNB1, CCND3, CCNDBP1, CCNQ, CCR7, CCSAP, CCZ1, CD164, CD200, CD274, CD47, CD53, CD55, CD63, CD68, CDC42EP1, CDH5, CDK11B, CDK19, CDK2, CDKN1A, CDKN1C, CDYL, CEBPA, CEBPB, CEBPZ, CEBPZOS, CELF1, CENPE, CENPW, CEP350, CEP85, CFAP298-TCP10L, CGA, CGB3, CGB5, CGB7, CGB8, CGREF1, CHAC1, CHCHD1, CHD7, CHID1, CHMP1B, CHMP2A, CHMP2B, CHST11, CHST2, CILK1, CITED2, CKMT1A, CKMT1B, CLDN1, CLEC1A, CLIC3, CLIP1, CLIP4, CLMB, CLPB, CLTA, CLTB, CMAS, CNIH4, CNNM2, CNPY2, CNPY3, CNTD1, COA7, COBLL1, COG3, COLEC12, COMT, COPE, COPS3, COQ10B, COQ8A, COX14, COX17, COX20, COX4I1, COX5B, COX6A1, CPEB2, CPEB4, CPM, CPPED1, CPZ, CREB3L2, CREB5, CRELD2, CREM, CRIP1, CRIP2, CRIPT, CRISPLD1, CRISPLD2, CRLF3, CRNKL1, CRPPA, CRYBA1, CSF2RA, CSF3R, CST1, CTH, CTNNBL1, CTSV, CTU1, CTU2, CUL2, CUL3, CXCR5, CXXC1, CYB561D2, CYBA, CYCS, CYP11A1, CYP19A1, CYP2C18, CYP51A1, CYRIA, CYSLTR2, CYTH3, DAB2, DACT2, DAD1, DAZAP2, DCAF12, DCTN6, DDA1, DDIT3, DDIT4, DDIT4L, DDRGK1, DDT, DDTL, DDX28, DDX56, DDX59, DEAF1, DEDD2, DEGS2, DENND10, DENND1A, DEPDC1B, DEPP1, DERL1, DERL2, DHCR7, DHRS13, DHRS7B, DHRS9, DIAPH1, DIO2, DIPK1A, DLX3, DLX4, DNAJA1, DNAJB1, DNAJB11, DNAJB12, DNAJB9, DNAJC1, DNAJC15, DNAJC2, DNAJC3, DNAJC7, DNPH1, DOHH, DPEP2, DPM3, DPP7, DPY30, DUSP3, DUSP4, DUSP5, DUSP8, DUSP9, DYRK2, DYSF, E2F8, ECI1, EDARADD, EDF1, EDNRB, EEF2, EEPD1, EFHD2, EFL1, EFR3B, EGFL7, EGFR, EGLN1, EHD1, EIF1, EIF1AD, EIF2AK3, EIF2B2, EIF2S2, EIF3C, EIF3J, EIF3L, EIF4G1, EIF5, EIF5B, ELF3, ELL, ELMO1, ELOB, ELOC, ELP5, EMC7, ENG, ENGASE, ENPP1, EOLA1, EPB41L3, EPC1, EPHB4, EPOP, EPRS1, EPS8L1, ERBB3, ERCC1, ERGIC3, ERLEC1, ERN1, ERP44, ERV3-1, ERVFRD-1, ERVV-1, ERVV-2, ERVW-1, ESAM, ESCO1, ESRRG, ETF1, ETNK1, ETV5, EVA1A, EXO1, EXOSC3, EXOSC4, EXOSC5, EXOSC6, EXPH5, EZR, F8A1, FAM107B, FAM120AOS, FAM131A, FAM135A, FAM156B, FAM161B, FAM174C, FAM177A1, FAM184A, FAM43A, FAM76A, FANCA, FANCD2OS, FANCE, FAR2, FARSA, FAU, FBRS, FBXL20, FBXO11, FBXO32, FBXO45, FBXO46, FDX1, FEN1, FGD6, FGF18, FGFBP2, FGFR1OP2, FGFR4, FHDC1, FHIP2A, FIBCD1, FICD, FIP1L1, FIS1, FKBP11, FKBP2, FLVCR2, FMC1, FMR1, FN3KRP, FNDC3A, FOXI3, FOXO6, FRZB, FST, FTL, FURIN, FYN, GABARAP, GABPB1, GADD45B, GADD45G, GADD45GIP1, GAL3ST1, GALNT2, GALT, GAN, GAST, GBGT1, GCM1, GDF15, GDPD1, GET4, GFER, GFPT2, GFUS, GGCX, GGPS1, GLA, GLCE, GLDN, GLI3, GLMN, GLRX, GLRX2, GLTP, GMEB1, GMEB2, GMPPB, GNB1L, GNE, GNG12, GNPTG, GOLGA2, GOLGA4, GOLGA5, GOSR2, GPANK1, GPATCH3, GPBP1L1, GPKOW, GPR157, GPR32, GPR78, GPRC5C, GPT2, GPX4, GRAMD2B, GRB2, GRB7, GREM2, GRPEL2, GSK3B, GSTA3, GSTA4, GTF2H5, H1-2, H2AC17, H2AC19, H2AC25, H2AC6, H2AJ, H2BC11, H2BC12, H2BC17, H2BC21, H2BC4, H2BC8, H3-3A, H4C11, H4C8, H4C9, HACL2, HAP1, HAPSTR1, HBEGF, HBP1, HCFC2, HDAC5, HDLBP, HEATR5A, HERPUD1, HES1, HES2, HEXIM1, HEY1, HEYL, HKDC1, HLF, HM13, HMGB3, HMGCR, HMGCS2, HMGN3, HMOX1, HOOK3, HOPX, HPCAL1, HRAS, HS6ST1, HSD11B2, HSD17B1, HSD3B1, HSP90AA1, HSP90B1, HSPA1A, HSPA1B, HSPA5, HSPA8, HSPB1, HSPB8, HSPBAP1, HYOU1, HYPK, ID1, ID2, IDH3A, IDI1, IER2, IER3IP1, IER5L, IFI6, IFRD1, IFT20, IGSF9B, IL11RA, IL17C, IL27, IL34, IMPA2, ING1, ING2, ING3, INO80D, INPP5D, INSIG1, INSL4, INTS1, INTS6, IRF2BP2, IRF3, ISCA1, ISY1, ITCH, ITGB3, ITGB4, JADE2, JMJD6, JMY, JRK, JTB, JUNB, JUND, KCNE5, KCNN4, KCTD1, KDELR2, KDM3A, KEAP1, KGD4, KHK, KIAA0040, KIAA0513, KIAA1671, KIF13A, KIF21A, KIF2A, KLB, KLF4, KLHL24, KMO, KMT2C, KNOP1, KPNA3, KRT10, KRT23, KRT81, KRT86, KRTAP1-5, KRTCAP2, KYNU, LAD1, LAPTM4A, LARP1B, LARP7, LATS2, LBP, LCOR, LDHD, LEMD1, LEP, LEPROT, LGALS13, LGALS16, LGALSL, LHB, LIN37, LMAN1, LRATD1, LRIF1, LRRC15, LRRFIP2, LTBP3, LUC7L3, LURAP1L, LY6D, LYN, LYPD5, MAFA, MAFF, MAFK, MAGED1, MAGI1, MAN1A2, MAN1C1, MANF, MAOA, MAP1LC3B, MAP1S, MAP3K13, MAP3K8, MAP7D2, MAPK4, MAST4, MATN2, MBD3, MBD6, MC1R, MCEE, MCTS1, MCUR1, MDM2, MEA1, MED10, MED13, MED16, MED31, MED8, MEPCE, MESD, METRNL, MFSD12, MGAT1, MGAT4A, MGST3, MICALL2, MICOS13, MIDN, MIEN1, MIF, MISP3, MKI67, MKRN1, MLLT1, MLPH, MNMIP1, MPDU1, MPP1, MREG, MRGPRX1, MRM3, MROH8, MRPL14, MRPL17, MRPL32, MRPL34, MRPL53, MRPL54, MRPL57, MRPS24, MRPS6, MSMO1, MSX2, MTARC1, MTARC2, MTHFD1L, MTHFS, MTM1, MTPAP, MTUS1, MUC15, MUC4, MYCN, MYDGF, MYH6, MYLIP, MYO5A, MYO6, N4BP1, NAA38, NAB1, NABP1, NACA, NADK, NAIF1, NANS, NATD1, NBPF11, NBPF12, NBPF14, NCBP3, NCCRP1, NCMAP, NCOA3, NDST2, NDUFA13, NDUFA3, NDUFA6, NDUFAF1, NDUFAF8, NDUFB11, NDUFB2, NDUFB7, NDUFB9, NDUFS3, NEBL, NECTIN3, NEDD4L, NEK1, NEURL1, NFE2L3, NFIL3, NFKBIA, NFYB, NFYC, NICOL1, NIF3L1, NKIRAS1, NME1, NME7, NOMO2, NOPCHAP1, NOSIP, NPIPB12, NR2F6, NR4A3, NRBF2, NRXN3, NSF, NSG1, NTN1, NUCB2, NUDT14, NUP50, NUPR1, NUS1, OAF, OCEL1, ODR4, OFD1, OGFOD3, OPHN1, OPN3, ORAI1, ORMDL1, ORMDL2, OSER1, OST4, OSTC, OSTF1, OTUB2, OTUD3, OVOL1, P4HB, PABPC1, PAFAH1B1, PAGR1, PAIP2, PAK1, PAK3, PALM, PARM1, PATJ, PAWR, PCDH1, PCMTD1, PCNA, PCTP, PDCD2L, PDCL3, PDE4DIP, PDIA3, PDIA4, PDLIM2, PDXK, PECAM1, PEDS1, PELO, PET100, PFDN6, PGAP6, PGC, PGCKA1, PGF, PGPEP1, PGRMC2, PHF5A, PHKG2, PHLDA2, PHLDA3, PHLDB3, PHLPP1, PHOSPHO1, PHPT1, PHTF2, PHYHIP, PHYHIPL, PI4KA, PIAS2, PID1, PIEZO1, PIK3IP1, PIK3R4, PIM3, PITX1, PKIB, PLA2G12A, PLAAT3, PLCXD1, PLIN2, PLIN4, PLPP3, PLPP5, PMAIP1, PMF1, PMFBP1, PNPLA2, PNRC1, POF1B, POLD1, POLDIP3, POMK, POMP, PPAN, PPAN-P2RY11, PPARD, PPFIBP1, PPIB, PPIG, PPM1B, PPM1D, PPM1N, PPP1R15B, PPP1R3G, PPRC1, PRDX5, PRELID1, PREX1, PRKAG2, PRKCZ, PRLR, PROSER1, PRPF8, PRR5, PRR9, PRRC1, PRRC2C, PRRG1, PSCA, PSG3, PSG8, PSMA6, PSMA7, PSMB3, PSMB4, PSMB5, PSMB6, PSMC3, PSMD11, PSMD4, PSME4, PTDSS1, PTEN, PTGER3, PTGES, PTP4A2, PTPN21, PTRH2, PUS3, PWWP2B, PXDC1, QRICH2, RAB10, RAB11FIP5, RAB31, RAB3GAP1, RAB9A, RABIF, RAD51, RAI14, RALA, RALGDS, RANGRF, RAP1B, RARRES1, RASAL2, RASGRP2, RB1CC1, RBBP6, RBM18, RBM24, RBM25, RBM34, RBM8A, RBMS1, RBMS2, RBX1, RC3H1, RCL1, RCN1, RDH10, RDH11, REEP1, REEP3, REEP5, RELL1, RELT, RFK, RHEB, RHOB, RHOBTB1, RHOBTB3, RHOV, RILP, RIN3, RIPK2, RIPOR2, RIT2, RLBP1, RMC1, RNASEH2C, RNASEK, RND3, RNF10, RNF11, RNF111, RNF114, RNF145, RNF149, RNF181, RNF25, RNMT, ROMO1, RPL22L1, RPL27A, RPL28, RPL36A, RPL36A-HNRNPH2, RPL37A, RPL39, RPL4, RPL5, RPL8, RPL9, RPLP2, RPN1, RPN2, RPP38, RPS12, RPS14, RPS19BP1, RPS21, RPS24, RPS26, RPS27L, RPS28, RPS6KA5, RPS7, RRM2, RTN3, RXYLT1, RYBP, S100P, SAA2, SACK1D, SACK1F, SACK1G, SAMD8, SAMTOR, SAP18, SAR1A, SAR1B, SCAMP3, SCAND1, SCARB1, SCCPDH, SCIN, SCO2, SDC1, SDCBP, SDE2, SDF2, SDF2L1, SDHA, SEC11A, SEC11C, SEC13, SEC16A, SEC22B, SEC61G, SEC62, SECISBP2L, SELENOS, SELENOT, SEM1, SEMA3G, SERF2, SERP1, SERPINB12, SERPINB9, SERTAD3, SESTD1, SGK1, SH2B2, SH3BP5, SH3GLB1, SHANK2, SHD, SIAH1, SIAH2, SIGIRR, SIKE1, SIL1, SIN3B, SIX5, SKIDA1, SKIL, SLC13A4, SLC19A1, SLC19A2, SLC1A2, SLC22A11, SLC25A25, SLC25A35, SLC26A1, SLC2A1, SLC2A11, SLC2A12, SLC30A3, SLC30A5, SLC30A7, SLC31A1, SLC31A2, SLC35B4, SLC35E1, SLC38A2, SLC38A3, SLC38A6, SLC38A9, SLC39A10, SLC39A7, SLC39A8, SLC3A2, SLC40A1, SLC41A1, SLC43A2, SLC49A3, SLC49A4, SLC4A2, SLC52A1, SLC52A2, SLC52A3, SLC60A2, SLC66A1, SLC68A1, SLC6A6, SLC7A1, SLC7A11, SLC7A6, SLC9A1, SLC9A2, SLC9A7, SLTM, SLX9, SMAD6, SMAD7, SMIM13, SMIM14, SMIM26, SMPDL3B, SNAP29, SNRNP35, SNU13, SNX13, SNX27, SNX5, SNX8, SOCS1, SOCS3, SOCS7, SON, SORBS1, SP6, SPATA13, SPCS2, SPCS3, SPDYA, SPDYC, SPEN, SPHK1, SPINT2, SPIRE2, SPNS1, SPON2, SPRY2, SPRYD7, SPSB1, SQLE, SRA1, SRP19, SRP72, SRPRA, SRPRB, SRRM1, SRRM2, SRSF5, SSR1, SSR2, SSR3, SSR4, ST3GAL1, ST3GAL4, ST6GALNAC1, ST8SIA4, STARD4, STAT5B, STBD1, STIMATE, STK17A, STK40, STKLD1, STRA6, STT3B, STX10, STX11, STX5, SULT2A1, SUMF2, SUPV3L1, SURF4, SVEP1, SWAP70, SWSAP1, SYDE1, SYF2, SYNE2, SYNJ1, SYNJ2, SYT17, TACC2, TAF12, TAF6L, TALDO1, TANK, TAPBPL, TARS1, TAX1BP1, TBC1D20, TBCD, TBL1XR1, TBPL1, TBX3, TCF25, TCHH, TCHHL1, TCL1B, TDRP, TEAD3, TECR, TEN1, TENT5A, TERF2IP, TEX264, TEX30, TFAP2C, TFEB, TGFB1, TGFBR2, TGIF1, THAP3, THAP4, THEM5, THOC2, THOC7, TIGD2, TIMM10B, TIMM8A, TIMP3, TIMP4, TINCR, TIPARP, TJP3, TLCD1, TLE2, TLE3, TM2D3, TM4SF1, TMBIM6, TMC5, TMED7-TICAM2, TMED9, TMEM101, TMEM106B, TMEM109, TMEM11, TMEM120B, TMEM147, TMEM167A, TMEM167B, TMEM170A, TMEM179B, TMEM184A, TMEM208, TMEM214, TMEM247, TMEM258, TMEM33, TMEM37, TMEM38B, TMEM39A, TMEM59, TMEM70, TMEM80, TMOD1, TNFAIP2, TNFRSF10A, TNFRSF1B, TNFRSF21, TNIP1, TNIP2, TNNI2, TNPO1, TOM1, TOMM5, TOP1, TPPP3, TPRA1, TPRG1L, TRAPPC6A, TREM1, TREML2, TREX1, TRIB1, TRIB3, TRIM13, TRIM33, TRIR, TRMT2A, TRMT44, TRPV2, TSLIG2, TSPAN12, TSPAN9, TTR, TUBB3, TUFT1, TULP1, TUSC3, TUT7, TVP23B, TWIST2, TXNDC11, TYRO3, UAP1, UBALD1, UBALD2, UBAP1, UBE2A, UBE2B, UBE2H, UBE2K, UBE2QL1, UBE2W, UBFD1, UBN2, UBR1, UBXN6, UBXN8, UCK2, UFC1, UGGT1, UMPS, UNC50, UPF2, UPK2, UQCC2, UQCC3, UQCC5, UQCR11, UQCRQ, USF3, USP16, USP25, USP3, USP43, USP53, USP8, VAMP2, VGLL1, VMA21, VSIR, VTN, WBP2, WDR18, WDR26, WDR33, WDR64, WEE1, WLS, WNK2, WNT1, WNT10B, WNT3A, WRAP73, WWC1, XAGE2, XBP1, XIAP, YAF2, YIPF2, YIPF4, YIPF6, YPEL4, YPEL5, YRDC, YTHDF2, YY1AP1, ZACN, ZBTB3, ZBTB7A, ZC2HC1C, ZC3H11A, ZCCHC10, ZCCHC7, ZCCHC8, ZCCHC9, ZFAND2B, ZFAND5, ZNF114, ZNF121, ZNF143, ZNF165, ZNF18, ZNF264, ZNF28, ZNF292, ZNF317, ZNF488, ZNF524, ZNF529, ZNF552, ZNF587, ZNF593, ZNF600, ZNF668, ZNF703, ZNF750, ZNF774, ZNF777, ZNF778, ZNF81, ZNF841, ZNF845, ZNHIT2, ZNRD2, ZNRF1, ZRANB1
Column: 41467_2024_45669_MOESM5_ESM.xlsx-Sheet1-Unnamed_18

Genes (666): AARSD1, ABCA5, ABTB1, ACP2, ACY1, ADAM9, ADAMTSL4, ADAP2, ADARB1, ADCY7, ADGRB2, ADGRE5, ADGRF5, ADPGK, AFAP1, AGO4, AGPAT4, AKT1, ALDH1L2, ALDH2, ALKBH7, AMPD2, AMZ1, ANKDD1A, ANKRD13A, ANKRD50, ANPEP, ANXA11, ANXA4, AP5Z1, APAF1, APBA3, APBB1IP, APLP1, APOL1, APOL2, ARFGAP1, ARHGAP45, ARHGEF2, ARL13B, ARPC1B, ARSA, ARSK, ASAP3, ASCC2, ASPH, ATF6B, ATG4C, ATOSB, ATP13A2, ATRN, AXIN1, B2M, B3GNT7, B4GALT5, B4GALT7, BAG6, BAIAP2L1, BCAR3, BCL7C, BEAN1, BIN2, BLTP1, BMP1, BMP4, BORCS6, BRD10, BRI3, BTN2A1, BTN3A2, C11orf24, C1GALT1C1, C1QTNF12, C1orf54, C4orf33, CACFD1, CACNB3, CALD1, CAPG, CASTOR1, CAV2, CAVIN3, CCDC107, CCDC69, CCDC92, CCNG2, CD151, CD46, CD99L2, CDA, CDC34, CDC42SE2, CDIPT, CDK17, CEACAM1, CELSR3, CENPX, CEP164, CEP170, CERCAM, CERS5, CHD6, CHPF, CHPF2, CHST10, CHST14, CIRBP, CKAP4, CLASRP, CLDND1, CLK3, CLSTN3, CMC4, CMTM3, CMTM4, COL5A2, COL9A3, COLGALT1, COMTD1, CORO1A, COTL1, CPNE1, CPNE8, CPSF1, CPT1A, CRABP2, CRELD1, CRTAP, CSGALNACT2, CSPP1, CTBS, CTPS2, CTSD, CTSK, CUX1, CYFIP2, CYS1, D2HGDH, DALRD3, DDX43, DDX60, DDX60L, DEF6, DENND2A, DENND4A, DENND5B, DGCR6L, DHRS12, DHX57, DIP2C, DKK3, DMD, DNAAF9, DNASE1L1, DNASE2, DNM2, DNPEP, DOCK6, DPP3, DRC11, DSG2, DSP, DTX3L, DYNC1H1, DYNC2I1, EDEM2, EDEM3, EFEMP1, EFHC1, EFNB1, EHBP1, ELMO2, ELOVL2, EML3, ENDOG, ENTPD1, EPHB2, EPHB3, EPS8L2, ERAP1, ERAP2, ERCC5, EXTL3, FAAH, FAM114A1, FAM171A2, FAM174B, FAM78A, FAM8A1, FBH1, FBLIM1, FBLN1, FBXO16, FBXO6, FBXW8, FEM1C, FERMT2, FGFR1, FGFR3, FHL2, FKBP9, FLYWCH1, FLYWCH2, FNIP2, FOS, FRYL, FSTL1, GAA, GADD45A, GALC, GALM, GALNT1, GALNT7, GAS2L1, GBE1, GCH1, GLIPR1, GLT8D1, GLUD1, GMIP, GNPDA1, GOLIM4, GPR108, GPR137, GPX8, GRIN2D, GRINA, GRN, GTF2IRD1, GTPBP2, GUSB, H6PD, HACD4, HAGHL, HARS2, HCAR1, HCFC1R1, HDGFL2, HEATR5B, HELZ2, HERC5, HEXA, HEXB, HGSNAT, HHAT, HINT2, HIP1, HLA-C, HLA-E, HMGCL, HNRNPLL, HOXC9, HPGD, HSPG2, HUNK, HYI, IDH1, IDH2, IFI27, IFIH1, IFIT5, IFITM3, IFNAR2, IFNGR2, IGF2R, IGSF10, IGSF3, IKBIP, IL10RA, IL10RB, IL13RA1, IL1R1, IL2RB, IL6ST, INPP5B, INPPL1, INSR, INTS8, IPO13, IQSEC1, IQSEC2, ISG15, ITGB1, ITM2C, ITPR2, ITSN2, JAK1, KCNN1, KIAA0586, KLHL5, KRT19, KRT7, LAMB1, LEMD2, LENG9, LGALS1, LGALS3, LGMN, LIMS2, LIPA, LMBR1L, LMF2, LMO7, LPAR2, LPGAT1, LRP1, LRRC3, LRRC45, LRRC8C, LTB4R, LTBP4, LTBR, MACF1, MACO1, MAGED2, MAGED4B, MAN2B1, MAN2C1, MAP1A, MAP3K6, MAP7D3, MAPK12, MAPK8IP2, MAPK8IP3, MAPRE3, MEIS2, METAP1D, MFSD11, MGAT2, MGAT4B, MGAT5, MIA2, MIA3, MIB2, MICAL1, MICAL3, MICB, MIIP, MMP11, MMP14, MMP19, MMP25, MORF4L2, MPDZ, MRC2, MRNIP, MSN, MTCL2, MTDH, MTRFR, MTSS2, MXD4, MXRA7, NAGA, NAGLU, NAV1, NBPF1, NBPF15, NBPF19, NCALD, NCKAP5L, NCOA1, NCSTN, NDEL1, NDUFAF3, NES, NID2, NME4, NMRAL1, NOMO1, NOP53, NOTCH2, NPB, NPC1, NPHP3, NPRL2, NRIP1, NUDCD3, NUDT22, NXPH3, OAS3, OBSL1, ODF2L, ORMDL3, OS9, P2RX4, P3H1, P3H4, P4HA1, P4HA2, P4HTM, PAG1, PAM, PAPLN, PARP10, PARP12, PARP14, PBXIP1, PCNX3, PCOLCE2, PCSK1N, PCSK6, PCSK7, PCYOX1L, PDGFRL, PEX6, PFKFB4, PGGHG, PHF1, PHKA2, PHLDB2, PHYHD1, PIGS, PIGT, PIM1, PKN1, PLA2G10, PLAC8, PLBD1, PLCD1, PLCE1, PLD3, PLEKHM3, PLEKHO2, PLK2, PLOD1, PLOD2, PLPPR2, PLPPR3, PLSCR3, PLTP, PLXNA3, PLXNB2, PML, PNPLA6, PODXL2, POFUT2, POGLUT2, POMGNT1, PON2, PPARG, PPFIA3, PPFIBP2, PPM1K, PPOX, PPP1R12A, PPP1R12C, PPP1R18, PPP1R3D, PPP1R7, PPP2R3B, PPP6R2, PRCP, PRKCSH, PROCR, PROS1, PRPF40B, PRR15, PRSS21, PRSS22, PSAP, PSMB10, PSME2, PTCH1, PTGFRN, PTK2B, PTN, PTPN23, PTPRE, PTPRF, PTPRS, PVR, PXDN, PXYLP1, PYCR1, RAB24, RAB4B, RAC3, RAP2B, RARS2, RASA4B, RASGRF2, RASSF6, RBL2, RBM43, RBM5, RCN3, RECK, REPS1, REX1BD, RGPD2, RGS14, RHBDF1, RHOT2, RIGI, RILPL1, RIPOR1, RNF13, RNF213, RNF215, RNF31, RRAS, RSF1, RTL8B, RUSC2, RUSF1, SARAF, SASH1, SAYSD1, SCMH1, SDF4, SEC23A, SELENOM, SEMA3C, SEMA3E, SEMA4B, SEMA4F, SEPTIN10, SEPTIN11, SERPINB1, SERPING1, SERPINI1, SFI1, SFXN3, SH3PXD2A, SH3PXD2B, SIAE, SIPA1L2, SLC12A7, SLC16A3, SLC1A1, SLC1A5, SLC25A19, SLC26A11, SLC26A6, SLC27A1, SLC2A10, SLC2A13, SLC2A3, SLC35B3, SLC38A10, SLC39A13, SLC39A6, SLC44A2, SLC44A5, SLC67A1, SLC75A1, SLC8B1, SLFN5, SMAD3, SMPD1, SNTB1, SNX33, SOAT1, SOWAHC, SOX4, SP100, SPARC, SPATA20, SPG11, SPIDR, SPPL2B, SRD5A3, SRGAP2B, SRGAP2C, SRPX, ST3GAL2, ST6GALNAC2, STAT1, STAT2, STAT6, STX2, STXBP2, SULT1A2, SURF1, SYBU, SYNE1, SYNE4, SZT2, TANC2, TAOK3, TBC1D1, TCEAL4, TCF7L2, TEAD2, TECPR1, TECPR2, TESK1, TET3, TGFBR1, TIMP1, TIMP2, TMC6, TMCC3, TMCO4, TMEM102, TMEM132A, TMEM165, TMEM234, TMEM263, TMEM45A, TNFRSF1A, TNK2, TNS4, TP53I11, TP53I13, TPGS2, TPM2, TPP1, TPP2, TPRN, TRAF3, TRAPPC12, TRIM14, TRIM25, TRIM38, TRIM66, TRIO, TRIQK, TRPM4, TRPM6, TRPV6, TSC2, TSC22D3, TSPAN10, TSPO, TTBK2, TTC14, TTYH3, TUBB2A, TUBB6, TWF2, UBA7, UBC, UBE2L6, UBXN11, UIMC1, UNC13D, UNC93B1, UPRT, USP11, USP13, USP18, USP31, USP40, VIRMA, VKORC1, VLDLR, VPS13C, VPS33B, WDR90, WIPI1, XYLT2, YIPF3, YPEL3, ZBTB48, ZCCHC2, ZFC3H1, ZFP30, ZFYVE9, ZKSCAN1, ZNF318, ZNF638, ZNF662, ZNFX1, ZPLD1
Column: 41467_2024_45669_MOESM5_ESM.xlsx-Sheet1-Unnamed_27

Genes (1110): A2ML1, A4GALT, AAK1, ABCA4, ABCG2, ABHD11, ABHD12, ABHD16B, ABR, ACAP3, ACIN1, ACKR2, ACOX1, ACOXL, ACSL3, ACTB, ACTG1, ACTMAP, ACTN4, ADAM8, ADCY10, ADGRF1, ADGRF3, ADGRG1, ADGRL2, ADK, ADORA2B, AEBP2, AFAP1, AGFG1, AGRN, AHNAK, AJUBA, AKAP12, AKR1B1, ALDH3B2, ALDH4A1, ALPP, AMDHD2, AMOTL1, ANK1, ANKRD11, ANKRD2, ANKRD33B, ANKS1A, ANO6, ANXA11, ANXA2, ANXA3, ANXA8, ANXA8L1, AP2A1, AP2A2, AP2S1, APBB2, AQP7, ARF6, ARHGAP17, ARHGAP18, ARHGAP21, ARHGAP23, ARHGAP27, ARHGAP8, ARHGEF18, ARHGEF2, ARID1A, ARID5B, ARK2N, ARPC1B, ARRDC1, ASAP1, ASAP3, ASCL2, ASGR1, ASH2L, ATF4, ATF7IP2, ATP11A, ATP2B4, ATP6V1C2, ATP6V1E1, ATP7B, AUNIP, AXIN1, AXIN2, AZIN1, B4GALT5, BAG3, BAGE, BAHD1, BAIAP2, BAIAP2L1, BANP, BARX2, BASP1, BAZ2A, BCAR1, BCAR3, BCAT1, BCAT2, BCL9L, BEX3, BHLHE41, BICD2, BICRA, BIN1, BIN2, BIRC3, BMAL1, BMF, BRD2, BRD4, BRI3, BTG1, BZW2, C10orf95, C12orf75, C19orf47, C1QTNF6, C6orf132, C8orf58, CALML5, CAMSAP2, CAPG, CAPN1, CAPS, CARD10, CARHSP1, CARM1, CASTOR2, CBS, CBX7, CCBE1, CCDC12, CCDC85C, CCIN, CCND1, CCNE1, CCSER2, CCZ1B, CD274, CD2BP2, CD9, CDC34, CDC42BPB, CDC42EP2, CDC42EP3, CDC42EP4, CDC42SE2, CDH1, CDH5, CDK12, CDK17, CDKN1A, CDS1, CDV3, CEBPA, CEBPD, CEMIP2, CENATAC, CENPT, CEP295NL, CERCAM, CERS4, CFAP300, CFLAR, CGN, CIDEC, CITED2, CLDN4, CLDN7, CLDN9, CLEC16A, CLIC3, CLIC4, CLIP1, CLK3, CLMP, CLN5, CLPB, CNDP2, CNN2, CNN3, CNOT11, COBL, COG3, COL4A1, COL5A1, COL9A3, COMMD7, CORO1A, COTL1, COX20, CPEB4, CRCP, CRIM1, CRISPLD2, CRK, CRKL, CROCC, CRYBG2, CSF1R, CSF2RA, CSNK1A1, CSNK1E, CSNK1G2, CTBP2, CTDSP1, CTIF, CTNNA1, CTNND1, CTSB, CUEDC1, CUL2, CUX1, CYB5B, CYB5D2, CYFIP1, CYP11A1, CYP2S1, CYREN, CYRIB, CYTH2, DAB2IP, DAG1, DAP3, DBN1, DCTD, DDR1, DDX47, DECR2, DEDD2, DENND2A, DENND2D, DENND4C, DENND5A, DGKD, DGKZ, DIDO1, DIP2B, DLC1, DLG5, DLX4, DNAJB5, DNAJB6, DNAJC15, DNM1L, DOCK1, DOCK9, DOP1B, DOT1L, DRAM1, DRC7, DSC1, DSG1, DSP, DSTN, DTX4, DUSP14, DUSP5, DUSP6, DVL1, DVL3, DYNC1H1, DYNLT4, EBI3, EDNRB, EEF1A1, EEF1E1, EEF2K, EEFSEC, EEIG1, EFNB2, EGFR, EGLN2, EGLN3, EHD1, EHD4, EHMT1, EIF3A, EIF4H, ELAVL1, ELF1, ELF4, ELOVL6, EML4, ENPEP, ENTREP1, EPAS1, EPB41L1, EPHA2, EPHB4, EPN2, EPS15L1, EPS8L2, ERBB3, ERF, ERGIC1, ERI1, ERICH1, ERP27, ERRFI1, ERVH48-1, ERVV-1, ESRP1, ESYT2, ETF1, ETS2, EVL, EXPH5, F11R, F2RL1, F3, FADD, FAM110A, FAM120AOS, FAM169A, FAM174C, FAM178B, FAM193A, FAM222B, FANK1, FASTK, FBLN1, FBLN2, FBRSL1, FBXO36, FCHSD2, FEZ2, FGD3, FGFR2, FHL2, FIGNL2, FIZ1, FKBP2, FLNB, FLVCR2, FNDC3B, FOLR1, FOSL2, FOXI3, FOXJ2, FOXK2, FOXO6, FTH1, FTL, FXYD4, FZD5, FZR1, GAB2, GADD45A, GADD45B, GAS7, GATA2, GATA3, GATA6, GCNT2, GCSH, GDF15, GDPD3, GIGYF1, GJA1, GJA5, GLDC, GM2A, GNA12, GNA13, GNAI2, GNAQ, GNB1, GNE, GPBP1, GPIHBP1, GPR137, GPR137B, GPR32, GPR37L1, GPR78, GPRC5A, GPX4, GRAMD2A, GRB2, GREB1L, GRHL1, GRHL2, GRHL3, GRIN2D, GRK2, GSE1, GSK3B, GTF2IRD1, GTPBP2, GTPBP3, GUK1, GYS1, H1-0, H2BC17, H3C10, H4C12, H4C2, HCAR1, HCAR2, HCAR3, HDAC2, HDGF, HERC3, HES4, HEXIM2, HIC2, HILPDA, HIP1R, HK1, HK2, HMG20A, HNRNPL, HPDL, HRC, HRH1, HSD17B1, HSP90AA1, HSPA4, HSPB1, HSPB3, HSPB8, HSPBAP1, HSPG2, HUNK, ID3, IDH2, IER2, IER5, IFI6, IFITM3, IFNK, IGF2BP1, IGF2BP3, IGSF3, ILRUN, IMPA2, INAVA, INF2, INSIG1, IQANK1, IQCN, IQGAP1, IRAG1, IRAK2, IRF1, IRF2BP2, IRF2BPL, ISYNA1, ITCH, ITGA6, ITGB1, ITGB1BP1, ITGB4, ITPRIPL2, ITSN1, JADE1, JPH2, JUP, KANK4, KCNC3, KCNK5, KCTD2, KCTD20, KCTD7, KDM2B, KDM4C, KDM6B, KIAA0232, KIF3C, KIFC1, KLF11, KLF5, KLF6, KLHL29, KPNA6, KRT18, KRT19, KRT7, KRT8, KRT80, KSR1, KYAT1, L1TD1, LAMA1, LAMA5, LAMB1, LAMC1, LAPTM4B, LARGE2, LASP1, LATS2, LDHD, LGALS3, LGALS7, LHX2, LIMA1, LIMK2, LIN28A, LINGO1, LIPG, LLGL2, LMNA, LMNB2, LMO4, LMOD3, LRCH1, LRP1, LRP2, LRRFIP1, LSM10, LSM14A, LSM3, LSM4, LY6E, LYRM1, MACF1, MAFF, MAFG, MAFK, MANBA, MAP2K2, MAP3K8, MAPK8IP3, MAVS, MAZ, MB21D2, MBL2, MBNL2, MCCC2, MCFD2, MCHR1, MEAK7, MED13, MED15, MED16, MEF2D, MEIOSIN, MELK, MESP2, METRNL, METTL21C, MFHAS1, MFN2, MFSD12, MGLL, MICALL1, MICALL2, MIDN, MINK1, MKNK2, MLLT1, MMP14, MNMIP1, MNT, MOB3A, MPRIP, MRPL23, MRPL34, MRPL4, MRPL45, MRPS23, MRTFA, MSL2, MSX2, MTA3, MTHFD1L, MTHFR, MTMR2, MTMR7, MTSS2, MUC3A, MVP, MYC, MYCN, MYH9, MYO10, MYO18A, MYO1B, MYO1D, MYO7A, MYO9B, MYOF, NAB2, NABP1, NAGK, NAXD, NCF4, NCK2, NCOA3, NCOR2, NECTIN1, NEK6, NFE2L1, NFE2L3, NFKBIA, NHSL3, NIBAN2, NIM1K, NKIRAS2, NKPD1, NLRP7, NMNAT2, NMRAL1, NMT1, NOCT, NOP53, NPEPPS, NR1H3, NR2F6, NRM, NSD3, NT5C2, NTMT1, NUAK2, NUDT4, NUDT4B, NUP153, NUP50, NUPR1, NUTM2A, NXN, NXNL2, NYAP1, OGDH, OLR1, OPHN1, OR1M1, OR4D9, OSBPL3, OSBPL9, OTOP1, OTOS, OXLD1, P2RY6, P4HB, PACSIN2, PACSIN3, PAFAH1B2, PAK6, PALLD, PALM2AKAP2, PALM3, PARD6B, PARVA, PCDHGC5, PDE4D, PDGFB, PDLIM1, PDXK, PEAR1, PEDS1-UBE2V1, PEF1, PFKP, PFN1, PGD, PGF, PGS1, PHACTR4, PHLDA3, PHLDB3, PIAS1, PIEZO1, PIGV, PIK3CB, PIM1, PIM3, PIP4K2A, PIP5K1A, PIP5K1C, PIP5KL1, PISD, PITPNM2, PKD1L2, PKM, PKNOX1, PKP2, PKP3, PLA2G6, PLCG2, PLCXD1, PLEC, PLEKHA6, PLEKHA7, PLEKHB2, PLEKHF1, PLEKHG3, PLEKHG6, PLEKHH3, PLPP3, PLPP7, PLS3, PLXNA2, PLXNB1, PLXNB2, PLXND1, PNKP, PODXL, PPARD, PPARG, PPIF, PPL, PPP1CB, PPP1R13L, PPP1R15A, PPP1R9B, PPP4R1, PPP5C, PPRC1, PRAG1, PRDX1, PRDX5, PRKCG, PRKCH, PRKD2, PRPF18, PRRC2B, PRSS12, PRSS16, PRSS8, PSAP, PSD4, PSG1, PSG5, PSMG4, PSPC1, PTBP1, PTBP3, PTCD1, PTDSS2, PTGES, PTGES3, PTK2, PTMA, PTN, PTP4A2, PTPA, PTPN12, PTPN14, PTPRF, PTPRU, PTTG1IP, PUM1, PWWP2B, PXN, PYM1, QPRT, RAB10, RAB11A, RAB11FIP1, RAB11FIP4, RAB17, RAB20, RAB31, RAB35, RAB5B, RAB8A, RABGEF1, RAC1, RAD23B, RAF1, RAI14, RALBP1, RANBP3L, RAPGEF1, RASL11B, RBFOX2, RBL2, RBM47, RBPMS, RBX1, RCC1, RCOR1, RDH13, REEP3, RGS10, RGS3, RHOA, RHOBTB2, RHOC, RHOD, RHPN2, RILPL1, RIN2, RIN3, RIPK4, RNF19B, RNF223, RPLP2, RPTOR, RREB1, RTL10, RTN4, RTN4RL1, RUNX1, RXRA, S100A10, S100A11, S100A16, S100A2, SAE1, SAMD4A, SAXO4, SBNO2, SCAF4, SCAMP2, SCAMP4, SCHIP1, SDC4, SEC11A, SEMA4C, SEMA6A, SENP5, SENP8, SERPINF1, SERTAD1, SERTAD2, SESN2, SETD3, SFN, SGPP1, SH2D4A, SH3BP4, SH3BP5, SH3GL3, SH3GLB2, SH3KBP1, SH3PXD2B, SH3RF2, SH3TC1, SHC1, SHISA5, SHROOM2, SIK3, SIN3A, SIN3B, SIPA1L3, SIVA1, SKP2, SLC12A3, SLC12A4, SLC16A3, SLC16A5, SLC17A5, SLC19A3, SLC1A3, SLC20A2, SLC22A23, SLC23A2, SLC25A1, SLC25A37, SLC25A51, SLC27A5, SLC29A3, SLC2A1, SLC2A14, SLC2A3, SLC35C1, SLC35E1, SLC35F2, SLC35F6, SLC38A1, SLC39A14, SLC3A2, SLC44A2, SLC44A3, SLC4A2, SLC4A3, SLC50A1, SLC52A1, SLC60A2, SLC6A6, SLC7A2, SLC7A7, SLC7A8, SLC9A1, SLC9A8, SLCO3A1, SLCO4A1, SMAD2, SMAD7, SMARCA2, SMARCC1, SMG6, SMG9, SMOC2, SMOX, SMPD4, SMURF1, SNAP29, SNRPE, SNX18, SNX2, SNX6, SNX8, SOCS6, SOX13, SOX4, SP1, SP3, SP6, SPATA31G1, SPC24, SPIN1, SPINT2, SPIRE2, SPNS2, SPOPL, SPSB4, SPTBN1, SPTLC1, SQSTM1, SREBF2, SRGAP2B, SRSF1, SRSF4, SSBP3, SSH1, SSH3, ST3GAL2, ST3GAL4, STARD13, STC2, STK10, STK24, STK3, STON2, STPG4, STS, STX3, SULT2B1, SUN1, SUSD2, SUZ12, SVOPL, SYNGR1, SYNJ2, SYNPO, SYT15, SYT16, SYT8, SYTL1, TACC1, TAF1B, TAGLN2, TALDO1, TBC1D10A, TBC1D14, TBX3, TCF7L2, TDRP, TEAD1, TEAD4, TEDC1, TENM3, TET1, TET2, TET3, TEX14, TEX44, TEX46, TFAP2A, TFAP2C, TFDP1, TGFBR3, TGIF1, TGM2, TGOLN2, THEM4, TIMP3, TINAGL1, TINCR, TIPIN, TJP2, TKT, TLE1, TLE6, TMBIM1, TMC1, TMC5, TMED10, TMEM161A, TMEM18, TMEM191C, TMEM245, TMEM278, TMEM40, TMEM45B, TMPPE, TMSB10, TNFRSF21, TNFRSF6B, TNIP2, TNK2, TNRC18, TNS3, TNS4, TOB2, TOMM40, TP53BP2, TPD52, TPM1, TRAF3, TRAF4, TRAF7, TRAK1, TRAM2, TRAPPC3, TRERF1, TRIB1, TRIB3, TRIM29, TRIM33, TRIM71, TRIML1, TRIO, TRIOBP, TRIP10, TSC22D2, TSEN2, TSPAN14, TSPAN15, TSPAN2, TSPAN9, TTC7B, TTYH3, TUBA1C, TUBB2A, TXNRD1, UBAC2, UBAP2, UBASH3B, UBE2F, UBE2G1, UBE2H, UBE2I, UBE2L3, UBE2Q2, UBL3, UBXN11, UFSP1, UGP2, UNC13D, UPP1, UQCR10, UQCR11, UQCRC1, USP10, USP32, VAMP8, VAPA, VASN, VAV2, VDAC2, VGLL4, VPS37B, WASF2, WBP1L, WDR1, WDR18, WDR45B, WDR89, WEE1, WNT10A, WNT7A, WSB1, WWC1, XCR1, XRCC3, YAP1, YTHDF2, YWHAE, YWHAZ, ZBED11, ZBTB4, ZBTB7A, ZBTB7B, ZBTB7C, ZDHHC5, ZDHHC7, ZFHX3, ZFP36L1, ZFP36L2, ZFP42, ZMYND8, ZNF184, ZNF217, ZNF282, ZNF320, ZNF33B, ZNF362, ZNF385A, ZNF395, ZNF398, ZNF431, ZNF436, ZNF488, ZNF532, ZNF611, ZNF687, ZNF750, ZNF787, ZNF808, ZNF823, ZNF83, ZNF846, ZNRF1, ZNRF3
Column: 41467_2024_45669_MOESM6_ESM.xlsx-H3K27ac_TSC-Unnamed_4

Paper: PMC10861538 (part 1 of 7)
